Source: Rummagene, which extracts columns of genes from supplementary tables. Genes are given as human symbols even where the study used another organism, and not in the table's order.

Genes (24): FXYD5, EDN1, PCDH17, NCKAP1L, TCF4, CHST11, DUSP4, OGFRL1, ENTPD1, ZNF532, EGFR, FLT1, ERAP2, GBP1, MS4A4A, ANGPTL4, STK10, SPRY1, FYB1, ZNF395, NFE2L3, PTPN22, SAMHD1, GNG11
Column: 6480865.f1.xlsx-工作表1-UP-regulated_genes
Caption: In Table S1, a total of 127 DEGs (Figure 1 and Table S1) were shown, including 55 upregulated genes and 72 downregulated genes  Click here for additional data file

Genes (23): TMCC1, TBXAS1, ABCC3, MS4A6A, P2RX7, CTSS, ALDOA, ANGPT2, MAP1B, PDK1, RSAD2, CD36, SSPN, DCLK1, MMRN2, ABCG1, NLGN1, FBXO16, GBP2, MARCKS, ZEB2, TLR3, NETO2
Column: 6480865.f1.xlsx-工作表1-Unnamed_1
Caption: In Table S1, a total of 127 DEGs (Figure 1 and Table S1) were shown, including 55 upregulated genes and 72 downregulated genes  Click here for additional data file

Genes (7): CP, EGLN3, FZD1, SLC38A1, RNASET2, BIRC3, PPP1R3C
Column: 6480865.f1.xlsx-工作表1-Unnamed_2
Caption: In Table S1, a total of 127 DEGs (Figure 1 and Table S1) were shown, including 55 upregulated genes and 72 downregulated genes  Click here for additional data file

Genes (22): SULT1C2, KCNK10, ABCB1, PAPPA, SLC13A2, ST3GAL1, NUDT6, NOX4, GPHN, ADI1, ATP1A1, CLSTN2, AQP2, ERBB4, TEX264, RIDA, BHMT2, SLC22A8, SGK2, TFCP2L1, QPRT, TCF21
Column: 6480865.f1.xlsx-工作表1-Down-regulated_genes
Caption: In Table S1, a total of 127 DEGs (Figure 1 and Table S1) were shown, including 55 upregulated genes and 72 downregulated genes  Click here for additional data file

Genes (23): PFKFB2, SLC22A7, SLC5A12, PLG, PNPLA3, HAO2, MECOM, PCDH9, GSTM3, ACADSB, SCN2A, GLYAT, CLCN5, PSAT1, TKFC, FGF9, SLC12A3, SUSD4, PAQR5, TRPM3, ENTPD5, ENPP1, KNG1
Column: 6480865.f1.xlsx-工作表1-Unnamed_5
Caption: In Table S1, a total of 127 DEGs (Figure 1 and Table S1) were shown, including 55 upregulated genes and 72 downregulated genes  Click here for additional data file

Genes (22): ARHGAP24, AGMAT, PRODH2, SLIT2, KCNJ15, DNAJC12, IL17RB, CLMN, SLC16A10, PARM1, ALDOB, ACSM2B, FTCD, HSD17B14, GATM, WLS, CISH, SLC13A3, USP2, DPP6, PPP1R1A, TMPRSS2
Column: 6480865.f1.xlsx-工作表1-Unnamed_6
Caption: In Table S1, a total of 127 DEGs (Figure 1 and Table S1) were shown, including 55 upregulated genes and 72 downregulated genes  Click here for additional data file

Genes (5): FLT1, EDN1, ALDOA, EGFR, SAMHD1
Column: BMRI2019-6480865.nxml--Gene
Caption: separately. Using the plug-in unit, cytoHubba, ten hub genes were screened (Figure 6 and **Table 1**)  10 hub genes (5 upregulated genes and 5 downregulated genes)PLGKNG1NOX4ABCB1CLCN5

Genes (5): PLG, KNG1, ABCB1, NOX4, CLCN5
Column: BMRI2019-6480865.nxml--Gene_1
Caption: separately. Using the plug-in unit, cytoHubba, ten hub genes were screened (Figure 6 and **Table 1**)  10 hub genes (5 upregulated genes and 5 downregulated genes)PLGKNG1NOX4ABCB1CLCN5

Paper: PMC6393869
